Gene lists read by software from the paper's tables and supplementary files (Rummagene). Names were converted to human gene symbols, whatever the organism studied; row order is not kept.

Genes (11): SPESP1, SF3A2, SPATA16, NR5A2, MARCHF1, DNAH3, FSCN1, NPC1, COX7A2L, DMRT1, IQCJ
Column: vetsci-09-00155.nxml--Identified_Candidate_Genes
Caption: sperm function, which confirms the important role of these genes on semen quality [3]. **Table 5**  Genes identified in this GWAS studies and their full namesPRKCBHIBADHINCENPSOD1ACAT2TCP1GABRR3CAPN1CATSPER1ATP5OEIF4G3CYLC2CRYZL1LOC785875OCA2AGBL4RAPGEF6ZBTB40ST7CNOT2ETNK1MRPL1FREM1SPIN1KIRREL3LOC511898SPATA7NR5A2MAGEB10

Genes (24): SFMBT1, TAGAP, RSPH3, ETNK1, TGFA, MC4R, GALC, MARCHF1, KLHL1, PDGFRB, PRKCD, TRIM36, FNDC1, F9, PDE3A, PTPRR, SECISBP2, HERC2, STIMATE, TLR9, ALPL, PTPRB, SOX5, PHF7
Column: vetsci-09-00155.nxml--Gene_ID

Genes (27): FREM1, KIRREL3, HIBADH, SPATA7, NR5A2, GABRR3, TCP1, INCENP, MRPL1, ATP5PO, CRYZL1, PRKCB, CAPN1, CYLC2, MAGEB10, ST7, AGBL4, EIF4G3, CNOT2, SOD1, RAPGEF6, CATSPER1, SPIN1, ACAT2, ETNK1, ZBTB40, OCA2
Column: vetsci-09-00155.nxml--Gene_ID_1

Paper: PMC9028852
